Paper: PMC9349041
Gene lists read by software from the paper's tables and supplementary files (Rummagene). Names were converted to human gene symbols, whatever the organism studied; row order is not kept.

Column: 41592_2022_1541_MOESM5_ESM.csv--gene_name
Caption: A list of protein subunits collected from CORUM as a ground truth to compute clustering scores. See Methods for how they were selected
Genes (95): ACTB, ACTN4, AGO2, ARAF, ATG13, ATG14, BLM, BLVRA, BOP1, CCDC93, CCNB1, CDK1, CHUK, CLTC, COMMD1, COMMD6, CSNK2A1, CSNK2B, CTCF, DCP1A, DCP2, EEA1, EIF3B, EIF3G, EIF3I, FXR1, GRB2, GSK3B, HDAC2, HSP90AA1, IKBKB, ILF3, KPNA2, KPNB1, MAP2K1, MAPK1, MAPK3, MED18, MED20, MED29, NCOA1, NFKB1, NHERF1, NONO, NPM1, OXSR1, PES1, PI4K2A, PIK3C3, PIK3R1, PKM, POLR2A, PRKCD, PSME1, PSME2, PSMG1, PSMG2, PSMG3, PSMG4, RAB5A, RAF1, RAN, RELA, SCAMP1, SCAMP2, SF3A1, SF3A2, SF3A3, SFPQ, SMARCA5, SNF8, SNX1, SOS1, SPTLC1, SPTLC2, STX16, STX6, TBP, TERF2, TFRC, TOP1, TSG101, ULK1, VAMP4, VIM, VPS25, VPS28, VPS36, VPS37B, VTI1A, VTI1B, WDR12, WNK1, XPO5, YWHAE

Column: 41592_2022_1541_MOESM7_ESM.csv--gene_name
Caption: A list of protein subunits for protein complexes mentioned in Figs. 2 and 3b
Genes (73): CLTA, CLTB, CLTC, DAD1, DDOST, KRTCAP2, MED10, MED11, MED14, MED15, MED17, MED18, MED19, MED20, MED21, MED22, MED24, MED25, MED27, MED28, MED29, MED31, MED4, MED6, MED8, MED9, NUP107, NUP153, NUP155, NUP214, NUP35, NUP98, OSTC, POLR2E, POLR2F, POLR2H, POLR2K, PSMB1, PSMB2, PSMB3, PSMB4, PSMB5, PSMB6, PSMB7, RPL10A, RPL11, RPL13, RPL19, RPL4, RPL5, RPN1, RPN2, RPS11, RPS14, RPS16, RPS18, SEC13, SEC23A, SEC23B, SEC24C, SEC24D, SEC31A, SF3A1, SF3A2, SF3A3, SF3B1, SF3B2, SF3B3, SF3B4, SF3B5, SF3B6, STT3A, STT3B

Column: 41592_2022_1541_MOESM6_ESM.csv--gene_name
Caption: The ground truth used for evaluating feature spectra
Genes (323): AATF, ACAP2, AGO1, AKAP13, AKT1S1, ALG2, ANKRD10, ANKRD27, ANKRD28, ANKZF1, ARAF, ARFGAP3, ARHGEF18, ARID1B, ARL13B, ARL6IP1, ARL6IP5, ARL8B, ATG7, ATL2, ATL3, ATP6V0A1, ATP6V0D1, ATP6V1A, ATP6V1B2, ATXN2L, AURKB, BAZ1A, BAZ1B, BCAP31, BET1, BET1L, BIN3, BMS1, BNIP1, BOP1, BRD3, BTF3, BUB1B, C9orf78, CAD, CANX, CASP2, CCDC22, CCDC47, CCDC93, CD63, CDK9, CDS1, CEP131, CEP135, CEP164, CEP192, CEP250, CEP72, CERS5, CERS6, CHEK2, CHMP3, CHMP4B, CKAP4, CLCN7, COMMD6, COPB2, CTNNBL1, CUTC, CYP51A1, DAD1, DBNDD1, DCP1B, DCP2, DDOST, DDX21, DDX39B, DKC1, DNAJC11, DNAJC17, DNAJC2, DNAJC8, DNM1, DRG1, EBNA1BP2, EIF2S3, EIF3B, EIF3E, EIF3G, EIF4A1, EIF5, ELOVL1, ELOVL5, EMC1, EMC10, EMC2, EMC3, EMC4, EMC7, EMC8, EMC9, FAM241A, FAM50A, FBL, FKBP5, FTH1, FXR1, FXR2, GAR1, GNL2, GNL3, GOLGA2, GORASP2, GOSR1, GPAT3, GRK2, GSPT1, GTPBP4, GYG1, GYG2, GYS1, H2BC21, HNRNPA0, HSP90B1, HSPB1, IGF2BP3, IMP3, INO80, INPP5K, IRAK1, KIAA1143, KIF20A, KIF22, KIF3A, KRTCAP2, LAMP1, LAMP2, LAMTOR2, LEMD3, LMAN1, LMNA, LMNB1, MAN1A2, MAP2K1, MAP2K2, MAP3K7, MBOAT7, MCOLN1, MECP2, MFN1, MFN2, MFSD11, MFSD12, MMGT1, MPHOSPH10, MRTO4, MYBBP1A, MYO19, MYO1E, MYO9A, NCOA1, NEK9, NEMF, NET1, NFKB1, NHP2, NIFK, NOL10, NOL11, NOP2, NOP53, NOP58, NPM1, NPM3, NSA2, NUFIP2, NUP107, NUP153, NUP155, NUP98, OST4, OSTC, PABPC4, PDCD11, PEX3, PFN1, PHAX, PI4K2A, PKN1, PNPLA2, POLR1A, POLR1B, POLR2G, POLR3C, PPM1G, PRKD2, PRKDC, PRPF8, PSMC6, PSME3, PTDSS1, PTDSS2, PTMA, RAB7A, RACK1, RAF1, RANBP1, RBM10, RBM19, RBM22, RBM25, RBM28, RBM34, RBM39, RBM42, RBM5, RBM8A, REEP3, REEP5, REEP6, RIOK2, RIOK3, RMP64, RPAP2, RPN1, RPN2, RPS16, RPS18, RPS6KA4, RSL1D1, SAE1, SARS1, SEC16A, SEC24D, SEC61B, SF3A1, SF3A3, SF3B1, SF3B2, SF3B3, SF3B5, SF3B6, SLC11A2, SLC15A4, SLC18B1, SLC25A17, SLC27A4, SLC2A1, SLC2A8, SLC30A5, SLC31A1, SLC35E1, SLC37A3, SLC37A4, SLC6A15, SMARCA5, SMARCAL1, SNRNP40, SNRPD2, SNRPF, SNX11, SNX12, SNX27, SNX3, SPG21, SPNS1, SPOUT1, SPTLC2, SRP54, SRP68, SRP72, SRPRA, SRPRB, SSB, STAM, STIM1, STT3A, STT3B, STX12, STX18, STX6, STX7, STX8, SYNE3, SYVN1, TAF1, TAF12, TCF25, TCOF1, TDP1, TGFBRAP1, TIAM1, TMEM147, TMEM192, TMEM208, TMEM63B, TOMM20, TOMM70, TPT1, TRIM28, TRRAP, UBA5, UPF1, USP1, USP10, USP22, USP36, UTP4, UTP6, VAMP4, VDAC1, VDAC2, VDAC3, VMP1, VPS29, VPS35, VPS8, VRK2, VTI1B, WDR46, WDR75, WNK1, WWOX, XPO5, ZCCHC7, ZCCHC9

Column: 41592_2022_1541_MOESM4_ESM.csv--gene_name
Caption: The ground truth used for evaluating clustering performance at organelle level
Genes (503): AATF, ACAP2, AGAP1, AGO1, AGO2, AKAP12, AKAP13, AKAP8L, AKR1A1, AKT1S1, ALG2, ANKRD10, ANKRD27, ANKRD28, ANKRD54, ANKZF1, AP2B1, AP2S1, ARAF, ARF6, ARFGAP3, ARHGAP17, ARHGAP21, ARHGEF12, ARHGEF18, ARHGEF7, ARID1B, ARL6IP1, ARL6IP5, ARL6IP6, ARL8B, ATG3, ATG7, ATL2, ATL3, ATM, ATP1A1, ATP2B1, ATP6V0A1, ATP6V0D1, ATP6V1A, ATP6V1B2, ATXN2L, AURKB, BAIAP2, BAIAP2L1, BAZ1A, BAZ1B, BCAP31, BET1, BET1L, BIN1, BIN3, BMS1, BNIP1, BOP1, BRD2, BRD3, BRD4, BTF3, BUB1B, C18orf21, C9orf78, CAD, CANX, CASP2, CCAR1, CCDC22, CCDC93, CD151, CD2BP2, CD63, CD81, CD9, CDC42BPB, CDK9, CDS1, CENPA, CERK, CERS2, CERS5, CERS6, CHEK2, CHMP1A, CHMP3, CHMP4B, CKAP4, CLCN7, COIL, COMMD6, COPB2, CORO1B, CPSF6, CSE1L, CSK, CSNK1G3, CSNK2B, CTBP2, CTNNB1, CTNNBL1, CTTN, CUTC, CYP51A1, DAD1, DBNDD1, DBNL, DCP1B, DCP2, DDOST, DDX21, DDX39B, DEPDC1B, DKC1, DNAJC11, DNAJC17, DNAJC18, DNAJC2, DNAJC8, DNM1, DOCK11, DOCK7, DRG1, EBNA1BP2, EFTUD2, EIF2S3, EIF3B, EIF3E, EIF3G, EIF4A1, EIF5, ELOVL1, ELOVL5, EMC1, EMC10, EMC2, EMC3, EMC4, EMC7, EMC8, EMC9, EPN1, EPS15, ESYT1, FAM241A, FAM50A, FARP1, FBL, FCHSD2, FKBP5, FNBP1, FNBP1L, FTH1, FXR1, FXR2, FYN, GAR1, GJA1, GNL2, GNL3, GOLGA2, GOLGA7, GORASP2, GOSR1, GPAT3, GRK2, GSPT1, GTPBP4, GYG1, GYG2, GYS1, H2BC21, HLA-A, HNRNPA0, HNRNPL, HSF1, HSP90B1, HSPB1, IGF1R, IGF2BP1, IGF2BP3, ILK, IMP3, INO80, INPP5K, INTS5, INTS9, IRAK1, ITPR3, ITSN1, KIAA1143, KIF20A, KIF22, KIF3A, KIF4A, KRAS, KRTCAP2, LAMP1, LAMP2, LAMTOR2, LAPTM4A, LEMD3, LIG1, LMAN1, LMNA, LMNB1, LSM14B, MAN1A2, MAP2K1, MAP2K2, MAP3K7, MAP4K4, MBOAT7, MCOLN1, MECP2, MED10, MED11, MED14, MED15, MED17, MED18, MED19, MED20, MED21, MED22, MED24, MED27, MED28, MED29, MED31, MED4, MED6, MED8, MED9, MFN1, MFN2, MFSD11, MFSD12, MINK1, MIS12, MMGT1, MPHOSPH10, MRTO4, MYBBP1A, MYO19, MYO1C, MYO1E, MYO9A, MYO9B, NCK1, NCKAP1, NCOA1, NEK9, NEMF, NET1, NFKB1, NHP2, NIFK, NOL10, NOL11, NOP2, NOP53, NOP58, NPM1, NPM3, NSA2, NUFIP2, NUP107, NUP153, NUP155, NUP214, NUP35, NUP98, ORAI1, OST4, OSTC, PABPC4, PACSIN2, PACSIN3, PAK1, PASK, PDCD11, PDPK1, PEX3, PFN1, PHAX, PI4K2A, PIKFYVE, PIP4P1, PKN1, PNPLA2, POLR1A, POLR1B, POLR1C, POLR1E, POLR1F, POLR2A, POLR2G, POLR3A, POLR3B, POLR3C, POLR3D, POLR3E, POLR3F, POLR3G, POLR3GL, POLR3H, PPM1G, PRKD2, PRKDC, PRP4K, PRPF8, PSMC3IP, PSMC6, PSME3, PSPC1, PTDSS1, PTDSS2, PTK2, PTK7, PTMA, RAB23, RAB7A, RABGGTA, RACK1, RAD17, RAF1, RALBP1, RANBP1, RANBP2, RBM10, RBM19, RBM22, RBM25, RBM28, RBM34, RBM39, RBM42, RBM5, RBM8A, RBSN, REEP2, REEP3, REEP5, REEP6, RHOB, RHOG, RIOK2, RIOK3, RMP64, RNF40, ROCK1, RPAP2, RPN1, RPN2, RPS16, RPS18, RPS6KA4, RRAS2, RSL1D1, RTN4, SAE1, SEC16A, SEC22A, SEC24A, SEC24D, SEC61B, SF3A1, SF3A2, SF3A3, SF3B1, SF3B2, SF3B3, SF3B5, SF3B6, SH3GL1, SLC11A2, SLC15A4, SLC16A1, SLC16A10, SLC16A2, SLC18B1, SLC19A1, SLC1A3, SLC1A5, SLC23A2, SLC25A17, SLC26A6, SLC27A4, SLC2A1, SLC2A8, SLC30A5, SLC31A1, SLC35E1, SLC37A3, SLC37A4, SLC44A2, SLC46A1, SLC5A6, SLC6A15, SLC7A1, SLC7A5, SLC7A6, SMARCA5, SMARCAL1, SMARCD1, SNRNP40, SNRPA, SNRPB2, SNRPC, SNRPD2, SNRPF, SNU13, SNX11, SNX12, SNX27, SNX3, SNX9, SPG21, SPNS1, SPOUT1, SPTLC2, SRP54, SRP68, SRP72, SRPRA, SRPRB, SSB, STAM, STIM1, STT3A, STT3B, STX12, STX18, STX6, STX7, STX8, SUPT5H, SVIL, SYNE3, SYVN1, TAF1, TAF12, TAOK1, TARDBP, TBP, TCF25, TCOF1, TDP1, TERF2, TFRC, TGFBRAP1, TGOLN2, TIAM1, TJP2, TLK2, TMEM106B, TMEM147, TMEM192, TMEM208, TMEM63B, TOMM20, TOMM70, TPT1, TRIM28, TRIM33, TRPM7, TRRAP, U2AF2, U2SURP, UBA5, USP1, USP10, USP22, USP36, USP7, UTP4, UTP6, VAMP4, VAMP8, VASP, VCL, VDAC1, VDAC2, VDAC3, VMP1, VPS29, VPS35, VPS8, VRK2, VRK3, VTI1B, WASF1, WASF2, WDR46, WDR75, WIPF2, WNK1, WWOX, XPO5, YES1, ZCCHC7, ZCCHC9, ZCRB1
